Gene lists read by software from the paper's tables and supplementary files (Rummagene). Names were converted to human gene symbols, whatever the organism studied; row order is not kept.

Genes (12): MT-ATP6, MT-ATP8, MT-CO1, MT-CO2, MT-CO3, MT-ND1, MT-ND2, MT-ND3, MT-ND4, MT-ND4L, MT-ND5, MT-ND6
Column: iey018.nxml--Gene

Paper: PMC5846291
